Paper: PMC12619835 (part 9 of 10)
Source: Rummagene, which extracts columns of genes from supplementary tables. Genes are given as human symbols even where the study used another organism, and not in the table's order.

Column: 41467_2025_66007_MOESM13_ESM.xlsx-Sheet1-Moffitt_Basal_like_Strict
Genes (77): FAM3C SNCG S100A2 SERPINB3 EGFR BCAR3 KRT17 PODXL DDIT4 KRT6A HMGA2 ATP8B3 TNFRSF6B ANXA1 KRT13 ARHGAP23 DMKN KRT6C ZBED2 RGS20 CD109 ZNF185 KRT15 IGF2BP3 PHACTR3 PTGES LEMD1 AREG RHCG CATSPER1 DKK1 TACSTD2 DUSP5 FAM25C ADAM8 DYNLT2B DHRS9 MUC16 SLC2A1 SERPINB4 KRT7 TGM2 SPRR2D DCBLD2 EREG CALB2 TP63 AMIGO2 SCRN1 SACK1A ADM IL20RB SPRR3 FGFBP1 KRT5 GPR87 CLMB BEAN1 TGFB2 SPRR1B VSTM2L VGLL1 LAMC2 WNT10A ADORA2B PMAIP1 CTSV ITGA3 TNS4 CDKN2A KRT6B PLAG1 LY6D CST6 KRT16 SCEL ANXA8L1

Column: 41467_2025_66007_MOESM13_ESM.xlsx-Sheet1-Moffitt_Classical_Strict
Genes (77): MS4A8 MYO1A PPP1R1B CEACAM6 TESC ST6GALNAC1 PGC AGR3 LYZ PRR15L AKR1B10 CDHR2 PKDCC ANXA13 ITLN1 TFF3 HPGD CTSE TM4SF5 GPX2 KRT20 CDHR5 SLC40A1 TFF2 FAM3D HEPH VIL1 CEACAM5 GCNT3 GJB1 PIP5K1B VSIG1 BTNL3 CYP2C18 FCGBP TFF1 VSIG2 SPINK4 BCAS1 LRRC19 CLRN3 DMBT1 REG4 SLC44A4 TSPAN8 KCNE3 BTNL8 CYP3A4 CYSTM1 AGR2 CALML4 CLDN18 ANXA10 TM4SF20 SLC5A1 HSD17B2 MUCL3 APOBEC1 LGALS4 CYP3A7 CA2 CAPN9 NR1I2 IYD DDC NPNT HSD11B2 NOSTRIN SLC26A9 TST CDH17 MUC13 PIGR PLA2G10 PLEKHS1 CKMT1A ALDH2

Column: 41467_2025_66007_MOESM13_ESM.xlsx-Sheet1-KLF5_Direct_Targets_AsPC1
Genes (71): KCNK1 MISP CDKN1A LAMA5 KIAA0040 HRH1 ATP2B4 PLAUR PLAT SEMA4B KLK10 FLNB EMP1 CDR2L EFNA2 NAB1 TNS4 LAMB3 CDA EPB41L1 TMBIM1 GPRC5A ZBTB7A ID1 SACK1A EDAR HES1 GCNT3 PDGFA IL22RA1 C1orf116 KRT18 ITGA6 INPP5D FERMT1 MIDN RHOF IGFBP4 NRP2 NGEF GJB3 TIMP2 SERPINB5 INPP1 KCNN4 SLC2A1 ITGB4 SULF2 ELF3 THBD FGF19 GLI2 TMC7 EPHA2 JUNB FGF18 BCL3 STMN3 MPRIP SLC20A1 SYNJ2 HR PTK6 TFAP2A DUSP4 ARHGEF2 EFNB1 PEAR1 TOB1 TINAGL1 S100A16

Column: 41467_2025_66007_MOESM13_ESM.xlsx-Sheet1-KFL5_Direct_Targets_T3M4
Genes (92): ARHGEF2 NIBAN2 NAB1 KRT8 TMPRSS4 F3 TNFRSF25 BCL2L1 KLK11 BAIAP2 SPRR1B AQP3 EPB41L1 PDLIM2 PITPNC1 PPL KLF3 IGFL1 CDC42EP4 TNS4 TRIP10 RIMKLB MDGA1 ALS2CL FLNB HR SCEL KRT17 ANO1 TRIM16 MUC16 TRIM29 USH1G PLCD3 GPRC5A HSPA12A AVPI1 MAB21L4 EZR NR4A1 CCNA1 RHOF PI3 SEMA4B KRT14 LAMB3 SERPINB1 WNT7A NFKB2 FA2H TIMP2 SERPINB5 C6orf132 FXYD3 OTOP3 PODXL TNFRSF6B CDA AJUBA CD9 PROSER2 FOLR1 LY6D KRT15 KRT5 LAMA3 ITGA3 RARG GJB3 C1orf116 NRP2 NUAK2 SYT8 NHSL3 NID2 UNC5B ABHD12B A4GALT SLC2A1 UNC13D IGFBP6 TNFAIP2 VILL KLK10 SLC16A5 MFAP5 CACNA1H MYEOV CALB1 SLCO3A1 SACK1A KRT6A

Column: 41467_2025_66007_MOESM13_ESM.xlsx-Sheet1-AsPC1_RNAseq_sgKLF5_Down
Genes (248): FTH1 MYH15 IGFBP4 PPP1R1B KCNN4 FMO5 RAPGEFL1 CES2 AOC1 OAS1 CNTFR IGFBP1 SPNS2 VASP SRPX2 GPR35 PDLIM7 EVPL CCL24 ALPG VAV2 CD9 GREB1L NDRG1 EMP1 CAVIN3 ITPK1 FHIP1B PLAAT3 KLK10 GRK5 KCP GPX2 PKM PODXL RDH10 GJB1 LIPH TMEM164 TXNIP PHETA1 ABTB1 ETHE1 TLN2 PTGES LGALS4 CRACDL ACE2 SLCO4A1 CHMP4B S100A4 PDXK GJB3 PLEKHA7 DSG3 SLC4A11 MTMR11 MYH14 RAPGEF3 HTR1D NAPRT KLF13 ALS2CL CFD SLC44A5 VIPR1 SLC20A1 KIF21B HNF4A TBC1D8 NRP2 PRSS12 MSLN ANXA13 MMP28 KCNK1 PCDH1 WNT10A MVP TTBK1 ELF3 ACSL5 CST3 ASS1 SDC1 SESTD1 ID1 TSPAN11 ADAP1 RIN1 RHOF PLEKHM1 FBP1 FRMD8 GAS6 CAPG NUB1 NTSR1 LPAR5 TRIOBP TLE5 MYO1A KIAA0040 IGFL2 SULF2 DACT1 SELPLG CIDEB TMEM92 SULT2B1 INPP1 SURF6 IL20RB COL5A3 LMO7 TMEM253 EFNA2 C4BPB SLX1B PLCD3 BHLHE40 HS3ST1 FERMT1 EPHA2 MOGAT3 VSIR UNC5B ALDH3A1 TGM2 KIF13B H1-0 FGF18 CD82 ISL1 EPB41L1 DUSP4 TMEM45B CHST2 GUCD1 GOLGA7B ALOX5 STN1 LOXL4 PLAT PITPNM3 TMEM150B CAPN5 CYP4F3 CD68 JUNB TRIP10 ITGA6 CEBPA SNX8 GRAMD4 MDK AKAP1 MAP3K6 SH3PXD2A KALRN JPH2 PCSK7 S100A16 TMC7 CREB3L3 SLX1A EHBP1L1 LMCD1 DDAH2 ETS2 ACY1 FHL1 NGEF KHK SH3TC2 PITX1 ST3GAL4 PRSS3 TNFSF9 BMP7 TOB1 GJB4 SLC2A1 PRICKLE4 CDA CALHM2 CIDEC GPER1 TFEB TJP3 KLC4 CPVL TLDC2 SEMA3B KBTBD11 ANKRD40CL NIBAN2 SLC16A3 ITGA3 SLC2A6 ARHGAP27 EPS8L3 IGFBP6 NCR3LG1 PRXL2B TOR4A CDH17 VSTM2L PERP TRIM31 PTK6 UNC93B1 MISP CGN PLCB3 SSTR5 TINAGL1 HMGA1 FOXL1 PYGB S100A11 ALPP ERBB2 NPSR1 PRR15 ERBB3 GALM TRIB2 ARRDC1 BCL2L1 MYEOV DGAT1 ITGA2 RNF19B TNFRSF14 SEMA4B GPA33 DUSP7 PECR SPON1 NR1I2 DGKA TNFRSF6B CYP3A5 DOK4 GNG4 ATG16L1 ITGB4

Column: 41467_2025_66007_MOESM13_ESM.xlsx-Sheet1-AsPC1_SLAM_CB6644_Down
Genes (72): ACOT13 RPS6 ZFP36L2 ASAH1 TMEM97 LUC7L2 MRNIP EPB41L1 MYPOP USH1C NT5DC2 FOXRED2 ZHX2 FUNDC2 PPIA AHDC1 RPL35A PMEPA1 PLK1 IQCE PKM INSIG1 LMO4 PFN1 ARL4C CMIP TOR4A ZBTB7A ACTB CPNE1 HKDC1 LDLR MED11 CXXC5 BMP4 SRRM2 CHTOP SFSWAP RXRA HMGCS1 NCOR2 FGF19 TKT KIFC3 MT2A MPRIP SHH NRP2 HHLA2 CTDSP1 PRDX5 CALR KRT18 SLC39A4 DHRS9 KRT19 KLK10 ARHGAP26 ZMYND8 EPHB4 RTKN OXTR JRK PCSK9 EHF TP53I11 MED22 PITX1 WDR83OS PLAU SAMD10 SSU72

Column: 41467_2025_66007_MOESM13_ESM.xlsx-Sheet1-BxPC3_RNAseq_sgKLF5_Down
Genes (244): AHNAK2 GM2A ITPK1 UNC13D SH3TC1 TOM1L2 NKD2 MMP28 CPA4 LOXL4 LSS LTBP4 PER1 LPCAT4 MAP3K6 VSTM2L ARTN EVPL SPRR1B GALNT12 PORCN FAM167A GLI2 ARAP1 CAVIN1 CMBL SEMA3F SPTBN2 CDC25B COL17A1 MSLN KRT17 ESYT2 FXYD3 ALDH3A1 SREBF1 CAV1 TNNC1 TIMP2 KRT8 DAPK1 CBLC CAPG PYGL LPAR5 FLG NAPRT ITGB4 TMEM139 CCDC85C EHBP1L1 CLIC3 RARG PITPNM1 AJUBA KREMEN1 IL2RG VILL PLCB3 STRIP2 MYOF LRP1 FGFBP1 MPRIP ARHGEF17 ITGB7 FDPS ADAMTS12 HTRA1 MMRN2 SDHA PLSCR3 SSH3 CKB S100A11 NYNRIN SLC7A5 CEACAM6 MROH6 PTGS1 SLC7A4 PLEKHG5 PLEC PRXL2A ARHGAP23 CAV2 ITGB2 PODXL MFAP5 CCDC69 CAPN1 KCNK5 CYP1B1 MICALL1 EDAR TNK2 LAMA5 SLC2A1 PLEKHA1 C6orf132 F3 TRIM29 SLC16A5 TRIP10 S100A10 PADI1 EHD2 TSC22D3 KYAT1 PROM2 SULF2 CORO1A SH3BP1 IGFBP6 SRPX2 ANXA8L1 GAS2L3 SH3PXD2A SLC52A3 RHOF NRP2 CTSE DGKA INSIG1 UPK3B FKBP9 TLE5 DBP SCD FA2H TLN2 KLF13 TMPRSS4 EPB41L1 S100A14 KLK10 PRDX5 HRNR NDRG1 TNNI2 KRT13 SERPINB13 GATA6 ITGA6 C1orf116 FLNC PPDPF HPGD CD109 MISP CACNB1 NR1D1 TOB1 FLNB CDK18 MEGF6 GALNT5 GAS6 SLC22A3 CD9 ANXA11 ITGA3 KRT19 SHROOM3 AXL SPINK5 ZNF219 EPPK1 NID2 C19orf33 PPP1R13L PROSER2 PTK6 ZNF395 SFN RAPGEFL1 MACROD1 USH1G LRP8 SEMA3B ID1 PLCD3 MVD MGLL ATP2B4 CELSR1 PLEKHA7 CYSTM1 CRYBG2 CKMT1A PTPN13 KLK11 PPARG MINDY2 FDFT1 DDB2 MYO18A ACSS2 TRPM4 GJB3 ANKRD33B SYN3 PDLIM1 RRAS PNMA1 WNT10A GPC1 PTTG1IP ALS2CL UNC5B ANXA8 ECM1 ADIRF COX6B2 CRTAP GDA EML2 CIT B3GNT7 KCNN4 ALDH3B1 LAMA3 ADAM15 SYT8 SCEL FHL1 SLC45A4 NMU PDZD2 GLUD1 FASN IL18 P2RY2 KRT5 PPL PAQR5 PTGES RHOD PER3 PFKFB2 ZMIZ1 SCNN1A SH3BGRL3 AFAP1L2

Column: 41467_2025_66007_MOESM13_ESM.xlsx-Sheet1-T3M4_RNAseq_sgKLF5_Down
Genes (242): STK39 CMBL CAV1 RPTN LETM2 ABHD12B NCF2 ANKRD33B ABLIM1 FLG AJUBA MDFI FHL1 GPSM2 MBOAT2 ZNF219 TGM1 ARHGEF2 LMO7 ARSI RNPEP FLNB ADAM15 ARTN TM4SF1 HSD11B1 TRIP10 SPRR2D NHERF1 PSRC1 CEMIP SPRR2A ITGA6 MMP28 FGF19 ADAP1 SDHA KLK10 CCDC3 FGF2 SOX15 DSG3 DUSP5 IL24 INSIG1 TFF2 BCAR3 KRT5 KRT14 ALPG NAB1 TGFBR3 KRT4 LAD1 SDC1 SKP2 CADM1 GJB5 SERINC5 KRT17 STMN3 PRXL2A FKBP5 ITGB7 TLN2 CAV2 RASSF5 AOC1 ASIC1 SULF2 GJB6 FABP5 KYAT1 ATP2B4 BPIFB4 SLCO1B3 UNC93B1 ARHGAP11A CLMB KRT13 SFN CRACDL SERPINB9 CDC20 CDC7 CALB1 CDCA2 INPP1 A2ML1 LBR HRNR MFAP5 TPX2 CAVIN2 SPRR3 PLEKHA1 BAG1 STRIP2 MAOB NID1 BARX2 MTHFD1 STING1 AP3S1 ARHGEF39 SERPINB2 AKR1B10 P2RY2 CKAP2L KLK11 STAC BUB1B SPRR1B P2RY1 MCM2 LCK ANO1 ADIRF SPNS2 WNT10A UCK2 MISP IPO5 KRT8 GJB4 PDPN PRC1 MEOX1 CD22 DUSP6 LRRC38 KLK13 BCL2L1 CORO1A RIN2 PODXL TERT PLCD3 KLF13 CEACAM6 SLC2A3 IL18 TH SERPINB1 EFNB1 SPATS2 USH1G ECM1 PTK6 FSCN1 NRP2 MTAP ANXA10 PIK3CG PIK3AP1 PPL SPRR1A STN1 CNTN1 BUB1 LAMA3 GLTP MDGA1 SLC22A3 ANLN NEFL GJB3 PITPNC1 DGKA DEPDC1B NMNAT2 VILL CLCA2 LY6D LMNA KCNH3 OTOP3 SFR1 GJB2 KRT16 DSC3 C1orf116 SLC16A5 AIF1L FGFBP1 ARHGDIB PROSER2 NEK7 CAVIN1 PFKFB2 ARL4D BMAL2 SCD MAB21L4 GLUD1 AQP5 HTRA1 IGFBP6 ITPK1 UPK3BL2 CRABP2 KIF20A FAM81A C19orf33 DMRT2 DUSP4 CTDSPL EHD4 CD177 KRT15 RHOF SERPINB5 ANXA3 LRRFIP1 EPB41L1 TRIM7 VEGFC KRT6A TRIM29 TCHH CKB SCEL RACGAP1 ARNT2 NAPRT S100A11 DHRS2 CEP55 IGFL1 NRG1 CKMT1B NTSR1 MSLN RAET1E EMP1 MPPED1 KRT19 CAPG PITX1 CFD POLR2J2 CRNN

Column: 41467_2025_66007_MOESM13_ESM.xlsx-Sheet1-Basal_like_KLF5_peaks
Genes (947): PGAP1 RHOV SH3BP2 LLGL2 TMEM45A SYT5 LYPLA2 PRRX2 SLC7A2 FBXO7 STARD13 TRPC7 KIF12 PRAG1 ZSCAN4 UBE2F TCEA2 TJP1 AQP3 CIC MOB3C IGSF11 FGF12 HS3ST5 MTSS2 DCLK1 SOCS1 PTPRS COX7C SESN1 CDC42EP4 RBP2 CHD1L ANXA8L1 STOML3 KRTAP9-1 SH3TC1 ELAVL3 MUSK C12orf57 GAS1 SQOR SLC6A18 KRT78 MRPS18A RAP1GAP TMEM260 ZNF774 NKX3-1 NTRK2 JMJD1C PI3 CBLN4 NBPF15 ZNF134 PERP MAGI3 RPE65 PRKCB HINT1 ATF5 ABHD12 CHRM3 SV2C APC2 GPR52 ZNF579 PRUNE2 TBC1D1 SLC17A9 KCNJ2 GLDN REEP4 NKX6-2 SDC4 PIM3 TSKU ALPP WASF2 IL31RA RPTN ZNF600 JUP BMAL1 KLF12 RPS27L DDX18 ELOVL7 PTGER4 DSP ACRBP KRT17 FER1L6 PCDHAC2 TACC3 CDK20 PGRMC2 TBC1D2 SELENOS MMP16 SFTPD C9orf72 LYSMD4 SGIP1 CST9 CELSR1 BAAT FBXO33 LRP12 MDGA1 WNT7A C11orf87 NSMAF ANAPC11 TRMT5 AKAP13 LINGO2 PTPN6 SYK WDR11 PEDS1 HHIPL1 DMPK CSMD3 ADIRF ERCC1 TMC6 GPR146 PADI1 LENG9 NECTIN1 OR9A4 CAVIN4 KLF15 NMUR2 ALG10B SHB EMP2 EMP1 IL33 GALNT3 EPPK1 S1PR1 ADGRL2 RHCG GPR4 ATF3 PLCXD3 ABHD17C ANKDD1B KCNB2 ATP1B3 MYO10 OR4C13 OR6C3 NALF1 SNIP1 RHOU NCALD NDST1 RAC1 CAMSAP1 IFT38 ASS1 EFR3A MMD PKN2 TRIB1 AHRR CEL FOXK1 CALCOCO2 ITGA3 PRSS16 KCNH5 CCR7 WDR6 TOM1L2 RAP2A GOLM2 PKP4 MPZL2 SOX6 ZNF469 SMIM38 HECW2 HENMT1 ZDHHC11 KCNU1 LEPR SYT10 LY6D TPST1 TNFSF14 HS3ST6 MMP12 FAM153A HES2 TGFB1 EPHA3 MYPOP SYT14 SPATA17 SRC HASPIN PPP1R14C FOCAD LNPK BTN3A2 TARBP2 LMNTD1 ZNF749 TXNDC8 GRK7 RNF19B ZBTB2 SVOP DMP1 RPH3A CD180 ATP10B NFKBIZ DAGLA C1QTNF7 ARHGAP6 SCRN3 PMP22 NPAS3 SLC35D1 ARMH4 SLC1A5 SCARB1 FOSL1 SDR42E1 SNX29 PDLIM5 FGF14 MICALL2 BACH2 HBEGF NBPF9 KHDC1L PDHA2 TMCC2 ERCC6L2 TP53I11 CCDC152 PAG1 SCEL PHF21B BBX RALYL RDX PLEKHA5 COPG1 ANO5 RPS24 KICS2 ASAH2 SLC2A1 OTOS ZNF133 CYP26B1 GALNT13 TSTD2 POU3F4 VEGFA PLSCR3 SLC25A24 FSCN1 TMEM135 ALG6 BCAT2 NTNG2 KHDRBS3 SERTM2 CMIP CDCA2 FLNC LSM14A XIRP2 LRRC49 PARD3B NIBAN2 NPTN FBXL13 STXBP6 RPAIN FSTL4 NELL2 TP73 GRIP1 FAM170A KREMEN1 SOX5 CNTNAP2 LPCAT4 CROCC PXN ETV1 GNG8 TOP6BL TMEM184A SMG9 LMAN1 HIF3A RAD51B DNAJB2 MARS2 RCBTB2 CXXC4 CCL11 MVK TLCD5 SYT1 RAI14 DENND3 STK31 GCOM1 GSDMC SLC34A1 LMBRD1 NFE2L1 OCIAD2 MPND IPPK USP32 GDF6 SH3PXD2A RGS7BP OR2G6 FIBIN CRTAM CYRIA C13orf46 KLF8 WDR18 TTC23L LHX8 ZNHIT6 CD86 ACTL7B RYR2 POLR2M FAM76A TINAG GCNT1 TTC17 TGFBI NARS2 MAGEA10 PSMA1 KCTD12 RUNX2 TYR PEX2 KCNQ5 CLXN ASTL IRAK2 SPDYE11 PLEKHG5 CKM UBE2E3 FAM120C FAT1 CSRNP3 FLRT1 NOVA2 NAB2 AGBL4 RBP1 NKAIN1 SAXO6 NMNAT2 RASEF UNC5D SORCS1 CACNA2D4 DENND1B SNAI3 DRC11 E2F7 SAXO5 EGR3 KLHL29 RAG1 BMPR1B OR5M11 KRR1 CYP24A1 CST7 PLCB1 ELF3 JMJD7 ARHGEF4 SLCO3A1 GSN SEMA4B MAGEB5 DAB2IP TPPP PPP1R3A SP3 MRM3 FYB1 ZNF648 LRRN3 KLC3 LRTM1 SELENOK KCNC2 TNNI3 NAPB ACSBG2 FXYD3 H2BW2 SYTL1 IL15 NEB GLI4 CADM1 VGLL2 CD109 AUTS2 PPM1N SLC26A7 ADAMTSL4 UGT1A6 SERPIND1 PPARGC1A SERHL2 KLF13 PLAC8L1 AQP7 TRIM32 FBRSL1 IGFL1 CDKN1A C1GALT1C1L IFRD1 GABRR1 HSPB8 PDLIM4 CCNDBP1 UTP4 LDB2 IRF6 TEAD3 BMPER ARHGEF19 HIP1 WDR72 WNT7B MACF1 NBPF12 COX6B2 CCDC187 RSRP1 PCDH18 GSE1 SLCO4C1 ALDH4A1 PDE3B ARHGAP42 OR9Q1 CHST5 PKP1 ARL6IP6 DCAF8L1 PCCB TACSTD2 ABHD2 CDC42BPA ADGRV1 EDEM3 MTHFR MTRF1 CCDC185 SPDYE1 MTDH ACER3 SCML4 RASAL2 SLC12A4 SLCO1B1 UNC13A KCNQ2 SIX2 LCORL RXRA CD9 LTK USP43 IER5L JRKL NUDT12 MKNK2 GRAMD4 CD46 PTPDC1 ARHGEF37 EXOC1 ARHGAP30 STAC BNIP3L C15orf40 ADGRG2 ANKDD1A PPCS ERICH6B EMC10 IQCJ LDLRAP1 OXCT1 ADAMTS6 DYSF MAST4 QTGAL SH3BGRL FAT2 LFNG PDE11A ADAMTSL1 CDHR2 RAPGEF1 ST3GAL4 GRB10 RGS1 CSF2 EFHC1 TMEM163 USP10 PACSIN2 GPR153 MAP1LC3C PPP5C RSPO2 FGD3 DHX8 PLLP ANXA2 ARID5B CATSPER2 MMP8 ZNF28 CHMP4C DNAJC3 TMEM178B ASB12 PIK3C3 LPAR6 CKAP4 G2E3 PTMS OSBPL3 TMEM108 NOD2 CIMAP3 GGA2 EPS8L3 DNAH17 GXYLT1 ARHGAP21 KIF5C STK24 SFN SEMA6B CCDC8 SLC25A45 SPTBN2 POLL CACNA1C TNIP2 GDPD3 AGR3 ODF2L BCAS4 ABCA1 AEN CAPN8 AMOTL2 NDRG1 SDC1 HLA-DRB1 BCAS3 BAZ2A TRPV4 TCF25 ADGRG1 CDS1 MMUT PCDH1 ICE1 CDH18 PPP1R1C RNF225 C5orf63 SUSD4 GNA15 UNC80 DCHS2 TP53BP1 RGS3 COLGALT1 NBDY KANSL3 IMP3 WDR36 KCNH8 CCSER1 CAMK2A DNAI2 TONSL SCN4A TBC1D32 INTU PHLPP1 NEDD4 CDK2 SESN3 TBX15 ENTREP1 EGF ADAMTS20 SMAD2 POC5 LIMK2 CLCNKB ITGA6 PLA2G4E MARCHF1 TSPAN14 HRK ZNF280D PDGFB OBP2B PPP1R13L GLRA3 EPB41L3 CMC1 PTPN1 SSBP2 COX6C EPB41L4B TTLL1 OR11H1 MICALL1 THBS1 FSCB CBLB FURIN ARRDC3 BTNL9 SSR1 TANK RABGAP1L PCDH11Y RIN2 ALDH5A1 SLC8A1 LRRC70 BTC OR13G1 RGS6 LYPD5 SUN1 CST3 TNS4 IQUB CITED4 JPH3 TRPA1 UTS2 SHISAL2B ADGRL4 KDR CDC7 B4GALNT1 ABRAXAS2 PHLDA3 LAMA2 ANTXR2 PPARGC1B SLC16A7 PTK2 TPBG RPRM RMI2 IQGAP1 FLT3LG CDH2 SPACA9 GDF15 TLE3 FAM47A KIF6 CD38 TNNT1 ATXN7L1 CRISPLD1 MCHR2 CMYA5 SLC22A11 CPHXL SLC9A2 PHACTR4 NKD2 POLG KLHL21 PLPPR1 CDH8 RIPPLY2 ATP5MC3 CYTIP HYCC1 TERF1 C11orf91 ACSL3 MEF2A DNAH3 CNBD1 MAGEF1 PLEKHG6 LUZP2 CPNE3 ARMH2 GRM5 LRRC8D ALDH3B1 PCP4 XPNPEP1 PRKCG ADAM20 TMC3 LRP2 UBE2Q2 OTOGL MECOM TSLP CELSR2 CALN1 ARHGAP39 CASQ2 CSNK1E ZNF320 SOX14 BARD1 MT1X TCP11L2 PHYHD1 MYO18B RAB24 CLIC4 SKA1 SLC36A4 CDYL2 ICA1 MPHOSPH6 HTR1E MCF2L FLOT2 SACK1B CNTLN TIMELESS ZDHHC11B OSTF1 IFFO2 HOMER2 DLGAP4 CFHR3 VWC2 GJB7 EI24 ATP5MC2 EED EIF3M GRIFIN LHFPL7 CLMB STRADA RAB3IP DTX1 CD96 MME FAT3 B3GLCT ZNF841 RTN2 LRRC58 SOX13 NIPA2 FAM78B CDKN1B TRPS1 TMEM250 SNX30 SPOCK3 ABLIM1 CCND2 ELK3 ATP6V0D2 MYO1D FOXK2 NRXN3 PPP1R9B USP46 HTR2A ITIH6 SLC30A7 RFPL4B MFN2 FRMPD4 CTAGE1 PRKACB SERINC3 TSPYL5 CYP3A43 HACE1 SLC27A5 CYP2C8 CCDC24 KRT74 NOD1 ATP5PF NMU ORAI3 HLA-A CD47 LRRC9 PRB4 MRPS10 COL7A1 OR9K2 RPL39L ARMH1 NSD2 COP1 RNF180 PTPRO CAMTA1 ABTB3 PRR5 PTK6 EBPL ARHGEF16 BTG2 ITPKA RASA3 CLIC5 ST6GALNAC2 HEPHL1 NEK1 MB21D2 RASSF5 PREX1 RFX4 OSBPL11 CTNNBIP1 AQP2 CAND1 TPR LPXN KMT5C ANGPTL2 FBXL18 DEFB126 KCNS2 AACS TNIK PGS1 C16orf54 TMEM95 PIGU PEX14 CASZ1 TARDBP PLEKHN1 ALCAM CNTNAP5 SLC9B1 LTBR TSPAN2 EML2 OAT PRDM9 NKX6-1 IMMP2L NRN1 MYO5C NFE2 COL28A1 SBF1 MMP13 SPAG17 SLCO1A2 DLG2 TENT5D DCDC1 RELL1 CELA3B ZFP90 ZNF331 SUSD1 TMA16 MINDY3 TEX13C ARSA CFAP97D1 ABCB9 CTNNB1 ZNF616 MYH9 SLC27A4 ZNF362 KCNIP4 DAB1 OR52D1 STX11 SHOX2 RBM41 KCNA5 GJB3 NPIPA7 SYPL1 GARIN6 ASCL2 MANF PRMT8 DFFB GRIA1 SYNPR SCFD1 RAB27A CCN3 RADX SMAD7 H6PD PYROXD1 ACER2 ZNF750 TUT7 PHACTR2 ZBTB48 ME1 TTC28 TMOD2

Column: 41467_2025_66007_MOESM13_ESM.xlsx-Sheet1-AsPC1_KLF5_activated_H3K27ac
Genes (296): SPINT3 ANXA2 DDR1 CFAP46 GALNT9 CFAP144 ADCY9 FAM25C BTBD16 ARHGAP21 ADAP1 IRAK1 PLXNB1 LHFPL2 WNT11 TTC16 S100P GPR17 KLF13 SSH3 SLC46A3 ITPR3 TRMT61A NT5DC4 PBX4 PAQR6 COX6B2 ARPC5 CMTM4 PLAAT4 EXOC6B UBE3D DCTD TFF2 CPNE5 RASSF2 XPA BCAR3 STRN4 CRIP1 LMTK1 INTS8 CDYL COL9A1 MUC2 APLN MIER3 INSIG1 FBXO44 CRYBG2 GTF3A UNC5B GUCA2A NXPE3 IL38 PADI2 RALA SOCS7 NKX6-2 CSRP1 CAV2 VPS4B GUCA2B ACOT7 PLEKHM1 DLL3 CCL20 TNFRSF6B OTOP3 KCP HYAL2 GLI2 SDC1 PTDSS2 PRXL2A SLC15A2 CHAC1 APBA1 ATG16L1 THAP11 GPN2 EFNB1 LAMP1 SPON2 SLPI PPP2R2A ARRDC2 IGSF9B OR10AC1 MYBBP1A MYBPH KLHDC4 ADCY7 IGFBP3 DNAJB6 CYP4F12 ZMYM2 SRPK3 FOXC1 TUBB6 OXSR1 MBOAT1 MYEOV TFEB B4GALNT3 PKP1 ALPL NSMF MCF2L SMAD6 CDH1 ELF3 URI1 LPP KCNK1 NECTIN1 GPR37L1 CRACDL CD82 VWA2 ALS2CL CLTB SERINC5 CDKN3 NRP2 NUDT6 ATP6V1G3 CD300A TCP11 PPP1R15B AQP9 EPHA8 EPHA3 STARD8 TEX19 CDC7 KCNQ1 SULF2 ATP6V0D1 ERGIC1 CCDC174 KAT14 OR10H5 GPR132 NPSR1 ADCY8 PCDH19 PLXNA1 SLC23A2 TP63 TGM1 PLA2G2C FADD SYNC CHST2 EIF3J PLEKHA1 SAMD13 LGALS3BP ZBTB46 CYP4F3 PCBP3 PAWR MUC21 FBRSL1 PHLDA3 BCO1 SERPINB5 VDAC1 ZSWIM5 LAMA3 MAP3K8 LMBR1 RASSF5 DENND10 TMT1B TMEM164 GCNT3 ASB1 SNX9 HIVEP3 SPIN4 ESX1 MICAL1 TRPV3 GRID1 MACF1 RDH13 TSC22D4 LTBP4 PIK3AP1 SLC22A7 ATXN7L1 DAB2IP ALPP VPS37D DOK5 MAFB ARHGAP23 MISP PDZK1 AKNAD1 TGM3 IZUMO2 LPCAT1 TRAK1 NCOR2 ARHGAP27 FBP1 ABTB1 NDFIP1 NAP1L4 MUC5B C13orf46 GPBP1 PRRC2B PLPPR2 SPINK9 NDST1 SLC12A7 ADSS1 ABHD12B OTUD1 GANC KRT17 RALGPS1 SPCS3 EDAR SMIM38 USH1G CXCL17 WASF3 ZBTB7B FAM53A HACL2 GJB4 CALB1 DRC3 NEMP2 ABO FBXL2 OCA2 EFHC1 CAVIN3 DDIT4 NFATC1 MB MMP23B NAXD TIMP4 MGST1 ITPA TOB1 SIK2 BDH1 ACTL7B MAD1L1 MDK HEXD ST3GAL4 LDLRAP1 CABP1 GJB3 RBFOX2 CHST15 ST8SIA4 GAST ANKRD23 PDP2 ODF1 A4GALT MLKL PJA1 OPA3 RPRML RPL8 C20orf204 AMZ1 TIMCC TRPV1 PPP1R36 SERPINB1 CSRP3 CD164 ZHX2 TTC22 PSRC1 SLC9A3 MUC4 PARP14 TNIP1 ALOX12 KDM4B ERG28 DGKD ABR

Column: 41467_2025_66007_MOESM13_ESM.xlsx-Sheet1-T3M4_KLF5_activated_H3K27ac
Genes (337): CTNNA2 RHOD CDH5 NPSR1 DDX47 CAVIN3 LAMB3 MYO1G CRYBG2 CPLANE1 NSUN3 EPHA2 DCP2 GRB7 SLC75A1 LLGL2 MGST2 S100A6 CCNA1 POLR3GL KRT17 PXN BCDIN3D TEAD4 TGM1 EXT1 IER5L OPA3 NPTN KIF13B RANBP9 VAV2 FGF3 NSMF PLPPR2 CCNY DENND2C B4GALNT3 PLAUR TMPRSS5 PIK3AP1 RCBTB2 RREB1 CRNN P3H4 LAMA3 ITGB4 FTSJ1 PKP1 KLF12 BPTF DAB2IP CYB5R3 BCAR3 EPB41L1 BCAT1 HRH1 PPARGC1A ZPLD1 AQP1 PANX1 EGFR SMIM18 HR ANK1 SLPI KDM2A UNC5A MST1R MED15 CACNA1E NHERF1 CDC20 SH2D3A GJB3 DOK7 FBP1 SYT8 UBE3D MMP23B JARID2 LRRC32 VSIR CEL LY6H PDZRN4 FOLR1 FBXO46 ADAM8 EDAR TECR SLC39A1 PTPN1 BMP6 EIF3J YPEL2 PAG1 PLCD3 A4GALT C1orf116 SKAP2 SI LDLRAD1 B3GNT3 TTC16 TCP11 TRAK1 MCTP2 SCGB3A2 RBMS2 C6 CAPZB NFATC2 HRK SMIM38 PKP3 ZNF438 FANCE MAP3K6 OGDH OTUD1 NOP53 PRR5 CFAP46 TBC1D1 SORL1 LY6D OSTF1 SIPA1L2 FAM20A CPNE8 SLCO1B3 BTBD3 IZUMO2 CHST15 RPE65 SH3GL3 MAGEF1 C19orf33 TBX19 ABTB1 NHSL3 PTGES CIDEC ADORA2B RAPGEFL1 ZDHHC7 MAD1L1 ARAP1 DAGLA PRXL2A KRT8 PLEKHG5 C13orf46 ARHGEF17 ARHGAP21 CD9 CEP170B PITPNM3 LAMA5 ANO1 STRIP2 PITPNC1 PIP5K1A ZFP42 TRIB2 SRPK3 AAGAB MB PGLYRP3 SRP68 MINK1 PBX4 TRHR HINT1 YWHAZ S100A11 TNFRSF11B TNS4 DYNC2I2 NCOR2 ORC4 RNF217 IGFL1 SPINK4 ABLIM3 KLF13 SULF2 SLC9A1 SH3GL1 BTBD16 ERGIC1 TSPYL5 DCTD HOXC13 TLE5 PARP11 ITGA3 TPRG1 SMG9 TSPAN9 S100A10 SCEL AHDC1 EPHB3 CDC42BPB TRIM29 TINAG SPAG16 SOX13 KCNK1 TRMT61A KRT14 TBC1D22A MPEG1 MNT ABO CD22 C12orf75 KLK11 SERINC5 OR1M1 CALB1 MGST1 CFAP74 PSD3 ALS2CL LAMB2 MSLN SOX5 DOCK5 MPRIP CIZ1 GJB4 GALNT17 INSIG1 GJB5 IGFBP3 SRMS WNT10A LRIG3 COQ2 SH2B2 PALLD MGAT3 MARCO ARPC5 GCNT3 TUBB6 PODXL OTOP3 CHST2 ST8SIA4 TRIB1 SAP30BP C11orf87 CAV2 KRT24 ADAP1 CAPN1 DSP PTK6 TFAP2C ELF3 MEF2A TIMCC NSD2 SBF1 ZC3H4 VILL CDR2L RELT SH3PXD2A SPINK9 ZNF362 NEMP2 NUDT6 PTPN13 EBF2 CDK5RAP2 PLXNA1 PSCA AJUBA ACTG1 RDX NUDT18 ST6GALNAC2 SPTBN2 MCUR1 TOB1 AHNAK2 RAB31 B3GALT2 IL1RAP EXOC6B ARHGEF37 OLFML2A MBOAT1 MICALL1 SLC45A4 PTBP1 CDC7 ANKRD23 GPR84 COX6C DDX28 SLC16A5 SSPN DAAM1 RAC1 BAIAP2 MNMIP1 ADGRL2 FBN1 GAB2 PLEKHA1 SNX9 LTBP2 CDYL FADD CDH1 ZDHHC5 GPC1 CCL28 CCDC85C RELL1 TP63 JADE1 RXFP1 TRPC7 SEPHS1 SPDL1 CHCHD6 SERPINB1 RASSF5 SPDYE1 MISP

Column: 41467_2025_66007_MOESM13_ESM.xlsx-Sheet1-KLF5_Direct_Targets_PDAC
Genes (144): BCL2L1 KRT5 LAMA3 IGFL1 PLCD3 PDLIM2 FA2H ID1 MFAP5 FLNB NIBAN2 TRIM29 VILL FXYD3 MDGA1 INPP5D FGF18 ALS2CL CDC42EP4 MISP RHOF MIDN ANO1 PLAUR TFAP2A GLI2 TIMP2 SYT8 C6orf132 RIMKLB FERMT1 BAIAP2 PEAR1 SULF2 S100A16 EZR KCNN4 EMP1 HSPA12A ABHD12B SLC16A5 ELF3 NAB1 EPB41L1 SCEL CALB1 MYEOV KRT18 LY6D SACK1A F3 TOB1 PPL PLAT SLC2A1 GCNT3 PODXL NHSL3 DUSP4 NUAK2 THBD SEMA4B SERPINB5 OTOP3 PITPNC1 ITGA6 NFKB2 C1orf116 TMC7 NGEF AVPI1 TNFRSF6B CCNA1 TNFRSF25 ITGB4 TMPRSS4 KRT8 KCNK1 MPRIP TRIP10 KRT15 CDR2L UNC13D ZBTB7A KIAA0040 TMBIM1 WNT7A FGF19 NRP2 GPRC5A TNFAIP2 EDAR CDA HR EFNB1 MAB21L4 HRH1 SPRR1B JUNB AJUBA GJB3 SLC20A1 A4GALT AQP3 KLF3 MUC16 PI3 STMN3 LAMA5 ITGA3 TRIM16 NR4A1 HES1 BCL3 LAMB3 USH1G KLK10 ATP2B4 CACNA1H UNC5B FOLR1 RARG TINAGL1 INPP1 CD9 KLK11 PTK6 ARHGEF2 KRT14 IGFBP6 PDGFA IL22RA1 KRT17 EFNA2 IGFBP4 SLCO3A1 KRT6A NID2 SERPINB1 SYNJ2 PROSER2 CDKN1A TNS4 EPHA2

Column: 41467_2025_66007_MOESM13_ESM.xlsx-Sheet1-Winnepenninckx_Melanoma_Metasatasis_Up_Signature
Genes (160): MELK SRSF10 PRPF38B DTYMK RRM2 C9orf40 CDCA8 CKS2 CEP55 DDX18 PRC1 TK1 HSPA4 TIMELESS CCNB2 DHFR GLRX2 NDC80 SGO2 MRPL32 RFC5 KPNA2 KIF11 SUPT7L CTNNAL1 HTRA2 MCM4 NASP PLEKHG2 CNN3 NCAPG2 RSRC1 HSPD1 NCAPH CREM FAM216A KDELR2 DONSON RBM33 NUDT4 OLA1 RBMX ENY2 TYMS CCT5 ANLN PAICS NCAPG IMMT CKS1B KNTC1 HSPA5 RACGAP1 MAP4K4 CHORDC1 TCOF1 GPN3 TARS1 PRIM2 CDK1 TSLIG3A TLCD5 CHTOP SPC25 SKA2 DNAJA1 SNRPG ZNF587 VMA21 EEPD1 SSR3 CCT7 CDKN3 C8orf33 KIF2C PCLAF GMNN UHRF1 PTTG1 SMC2 SHCBP1 SMARCA5 CDON AURKA PARPBP ASPM SURF4 RAD54L IWS1 PWP1 ARF4 XPO1 MRPS10 FERMT2 UBFD1 DCBLD2 MRPS5 SPAG5 RHBDL2 GEMIN6 ZWINT PCNA NCBP1 CACYBP PCDH17 TOP2A MSANTD3 BUB1 UGGT1 NUF2 MRPS16 CENPA UBE2T PLOD2 CLASP1 KIRREL1 NANS MCM6 OGG1 NEIL3 SRP19 ZNF367 PSMC3IP CDCA5 NUDCD1 H2AZ2 RPA3 NME1 IPO7 GMPS DPH3 GJC1 RANBP1 PTTG2 PHF14 MRPS17 ECT2 TRUB2 EXO1 GINS2 TAF1A MTERF3 MSH6 ATAD2 CMSS1 DSCC1 KNSTRN CDC6 CCNB1 CHEK1 NSD2 KIF18B NEK2 DLGAP5 CCT4 CDC45 CENPF RFC4 CENPN BIRC5

Column: 41467_2025_66007_MOESM13_ESM.xlsx-Sheet1-Sabates_Colorectal_Adenoma_Up
Genes (296): RPS23 CDH3 RPL37 NKD1 SYNCRIP SH3BGRL2 CBLIF YWHAE TACSTD2 DSG3 RPL22 VSNL1 CLDN1 DSC3 U2AF1 ODAM SLC16A4 EPHX4 TRIM7 SELENOW RCC2 MMP10 RPS12 DGAT2 TRIM29 RPS16 MT1G RPL15 DEFA6 MSLN RPL27A BACE2 IGFBP2 LRP8 LRRC34 RPS27A ZBTB38 RACK1 TPD52 STYXL2 RNF43 SNRPB YWHAQ SNX5 S100A2 L1TD1 RAN RPS6 TOMM7 CXCL8 REG1A TEAD4 WDR72 SESN1 UBXN4 NECTIN3 NUCKS1 RPS3 FABP6 RPL7 VDR MYO10 RPL30 MSX1 NOP56 RPS5 RPL6 IL13RA2 PRKDC RPL32 LPL TCF12 RRM2 LGR5 SLC7A5 RPL13 CD44 ASCL2 RPS11 FAIM2 DMBT1 MMP1 RPS7 GRHL1 PPP1R1B CXCL2 PKDCC NFIA RPS2 MECOM TMEM123 REG4 RPL26 PCSK1 TNS4 FREM2 RPL11 MATR3 CXCL1 DUOXA2 RPL41 NSA2 NOTUM LCN15 PTGES3 RPS9 SNRPE CRIPTO NFE2L3 SRSF6 RGMB RPL39 RPL35 RHOBTB3 RPL8 RPL35A SYNE2 RPL10A KRT6B CXCL3 SLC6A6 MLXIP RPL27 ACSL6 RPL18A PDLIM1 RPL31 LY6G6D RPL7A CADPS ONECUT2 TGFBI RPS27 SFPQ MSX2 RPL18 IRX3 RPL13A SP5 RPL23 YBX1 TKT TBX3 SERPINA3 KLK11 RPL22L1 S100A11 RPS28 AZGP1 TRIM28 MCM7 TSPAN8 SMARCC1 LCN2 INHBA PSAT1 RPL5 QPCT AXIN2 ANLN DEFA5 RPLP1 REG3A SOX9 CHI3L1 S100A8 RPL34 CCNO ZFP36L1 SOX4 TOP2B RPL3 RPS15A OLFM4 RPS18 TXNIP RPS13 RPS14 IL33 TNFRSF10C TM4SF1 NFIB C2CD4A DUOX2 MARCKS RPL14 XRCC5 BMAL2 RAD21 TPT1 TSC22D1 SLCO1B3 NQO1 YWHAZ RPL36 TM9SF3 NRARP TTC3 SLC12A2 TMEM230 LRRC36 FOXQ1 MYB SH3D19 MUC5AC AJUBA APCDD1 ALDH4A1 SBSPON RNF183 SLC6A14 GPSM2 NCOA7 SRP9 RPS3A MMP3 RPS4X HYAL1 CEMIP NONO DSG4 RPL12 CPS1 TRIM24 PIK3R1 RTEL1 RPS29 SH3BP4 MLEC ETV4 CCL20 PTMA KRT23 ZFP36L2 KRT80 AP1S3 MMP7 PTP4A3 SERP1 C4BPB RPS24 REG1B RPS25 RPS8 RCN1 PABPC1 RPL10 CHAC1 RPL4 SRPX2 PF4 RPS15 SET SLC22A3 NPM1 SLC38A2 NMU NR4A1 RPL9 ZNF503 CYP4X1 GRM8 UGT1A7 S100P RPL38 CXCL11 MARCKSL1 HES6 TNFRSF6B REPIN1 RPL24 NOP58 DPEP1 GRHL3 SMOC2 RPS20 SPINK1 GALNT6 TCN1 PPIA NUCLEOLIN PAPOLA OLA1 NAP1L1 DUSP4 CLDN2 SERBP1 GABRP ART3 SH3TC2 CST1 TXN KLK10 SPINT2 RPS19 RPL37A

Column: 41467_2025_66007_MOESM13_ESM.xlsx-Sheet1-Busslinger_Duodenal_Tuft_Cells_Signature
Genes (80): SNRNP27 MT2A FGFR4 SOX4 MYO1B SPIB PIK3CG SH2D6 KLK13 KMT2C MT1G MATK ALOX5 HCK PTPN18 SIGIRR ALOX5AP GNAI2 CCSER1 TMEM176B KRT8 PIK3R5 MTSS1 CRIP1 KRT18 AZGP1 PBXIP1 PHIP SKAP2 IL17RB FARP2 B4GALNT4 LUC7L3 IFI6 ITPR2 GABRP RASSF6 PLCG2 PTGS1 FYB1 CORO2B ALOX12B ADGRG6 ANKRD30BL ZFHX3 CD24 SOX9 CLMN KCTD12 CHD9 ACTN1 HTR3E GNG13 AOC1 POU2F3 IRAG2 VIPR1 MARCKSL1 MELTF BCAM HPGDS RASSF7 SEPTIN2 FURIN ANO7 ADH6 ID2 TAMALIN AVIL PSTPIP2 TPM1 ATP2A3 TMEM176A BRD4 TMEM87A SERPINA1 TMEM74B BMX TRPM5 GSN

Column: 41467_2025_66007_MOESM17_ESM.xlsx-Fig3H-Gene
Genes (936): ARSJ SAT1 NCSTN FNDC3B CLCC1 CSRP2 WNT10A PDGFA CCDC80 ARHGAP26 SFN MRC2 SCARB2 CTNNAL1 BMAL2 PRSS8 PDPN ARSA ARRDC2 KRT17 IL6 PMEPA1 HRNR TNIP3 CLIP4 SPAG17 MARCO SERPINB5 LACTB HAS3 SCARA3 RBM47 SGSH LYPD6B KSR1 SGK1 CREB5 MUC13 IGFBP6 RND1 SH2D4A NEDD4L ARHGEF39 GJB4 PDE3A MMP7 SAMD9L VTCN1 LCK NSG1 SMAD3 PLD1 CADM1 GBP5 SMO SLC29A3 ARNT2 ATXN1 MT2A CXCL3 NRP2 CD177 MTARC1 ALDH1A3 SNAI1 PPL TFPI P3H2 SKIL NOCT SPATA20 OLR1 LY6D PREP LRRC38 LEPROT AQP5 MMP13 LHFPL2 LMNB1 HSPB8 NKX1-2 MYO1B CDH2 FLNB CYP2W1 CD40 CKAP2L CNTN1 SPOCD1 BIRC5 FHL1 GCNT4 IGFL1 KRT81 CABP4 MAP3K5 VSIR NGFR CCPG1 ANO3 SYT1 CMBL STIM1 FAM107B FSCN1 IGFN1 PAPPA MPPED1 BASP1 OSMR CIMAP1B GNE UPK2 SLC22A3 MMRN2 CUL7 RAET1E ANKRD33B KCNK2 ARHGEF3 PARP12 UNC93B1 APOL2 KRT8 ELMO1 IL1R1 TMTC2 PEA15 TCHH SIRPA CRIM1 ABCA13 RGS16 MCM4 KRT16 SLC16A5 SEC14L2 CBLB ATG12 FAM3C EFNA5 KCNJ2 EDN1 SLITRK6 PITPNM3 USP18 AKIP1 AKAP12 CD74 ADGRG1 TAPBPL GAS7 ETV6 GJB5 SLC44A1 FMO3 GJD3 TFF2 EGLN3 UGT1A6 CD99L2 B4GALNT3 DSC3 PROSER2 SLC16A3 MDFI PSRC1 CDC42EP3 AJUBA ST3GAL1 TLN2 DAB2 EXT1 NAB1 GLTP FLRT3 EEF1A2 KRT18 ARL4D LRIG3 PFKFB3 CMTM3 TSPAN13 SULF2 ENAH STRIP2 CAVIN2 S100A16 PIK3CG LCN2 HS3ST3B1 TH SYNGR2 TLR2 VWA8 HSD11B1 FHDC1 OAS2 ERLEC1 PHF11 LRRFIP1 PTGS2 GJB2 SERPINE2 TTLL7 RNF215 SNPH G6PD NR2F1 P4HA1 BST2 GBP1 ANKRD13A H2AZ2 NMNAT2 IPO5 RASSF6 ARHGEF2 CFI CAPG VWA5A PRXL2A CCNA2 ID2 TFEB TM4SF1 FGF19 POU2F2 SCD FRMD4B CTSC SOCS1 DUSP5 RPTN LRRC8C CTNND2 LITAF ANXA3 ITGA6 SLC34A2 DNAH5 GATA3 IL36G NCF2 ICAM1 SIDT1 NABP1 GPR157 SECTM1 GPRIN3 SOX4 BUB1 DUSP4 TPM1 INHBA THBD ABCA10 EHD4 PLPP3 KLF5 DGKA ANK1 CLMB RARB PIGR FN1 WLS MYADM OAS3 SAMHD1 NFASC TESC DMRT2 FBXO32 KIF14 PPFIBP1 NAMPT FBLN2 CAV2 ARHGAP10 RAB27A TEAD4 HOPX FDPS AHCYL1 SPINK7 REEP1 DDIT4 SLC6A20 ST6GALNAC5 NMU FLRT2 OTULINL TMC5 CD47 RDH10 DLGAP5 NUP155 HOXC13 AMOTL1 PRR16 OTOP3 NECTIN3 CYP1A1 KCNQ1 CDR2L LGALS9B LRRC61 KRT15 PARP10 MACC1 GABRE ATP1B1 CA8 S100A8 TYMP ATP8B1 PRSS23 LYPD6 SFR1 SUCO DMBT1 C1orf116 KIF22 CLIP1 CASK GPNMB NCOA7 TNFSF14 NDC1 STAC PLSCR1 CYP4F12 KATNB1 FKBP5 RHBDD2 ZNF219 SPNS2 CCDC3 INSIG1 CCL28 PCDH19 N4BP1 LHX9 EPHA3 PDE10A GSTM3 CAV1 LMNA KMO EGF ATP12A CD55 P2RY1 NUAK1 REPS2 TRIL CCNJL CDC42EP4 TGOLN2 MATN2 ENKUR ST3GAL5 LETM2 FADS3 WNT7A SKP2 PAPLN DUOXA2 NEIL3 CYP24A1 PBXIP1 CLMP CDKN1A EPAS1 ATRN UNC5B CKAP4 CDCA4 STAT2 CLEC7A CD1D NEK7 ERRFI1 HDAC9 OSGIN1 NFKBIA VEGFC TUBA1A RACGAP1 EMP1 ABHD12B CTSB PLAT COL9A2 ROS1 CP CCN3 ALPG NLRP2 CXCL8 KLF13 CHD5 ENTPD7 BAG1 SPRR1A STEAP2 HSH2D CLDN1 TERT COL4A5 ERO1A GPSM2 CDKL1 PLEKHA1 GPR37 GPRC5B NRG1 SCPEP1 AGR2 FKBP9 MTHFD1 UGT1A1 PLK4 TNFAIP3 MAPRE3 NFKBIZ WFDC2 AKR1B10 SHISA5 TNFSF13B PPARG IL24 NEDD9 IFI44L MTUS1 PDGFRL CLCN4 TRIO PIMREG TNFRSF11A MAP1B KRT80 MAOA LRP1B SOX2 HSD11B2 IGFBP5 GRIK2 IFITM3 LUM IRAK3 CCNA1 SMAD6 P4HB IL19 DIS3 SAA2 ELAPOR1 CSF3 MEOX1 NEK6 ADRB2 EIF2AK2 SH3RF2 RUNX2 SLC12A2 CFTR GFPT2 CDH5 ADAMTSL5 FOXA1 GRAMD1A RIN2 SDC1 RNF43 CXCL2 ITGAV GOPC FAT4 ID4 TPM2 ITGB7 TPRA1 PITPNC1 ADAM28 SOD2 AIF1L CKB CALB1 TGFB2 LYLDT1 AFAP1 BPIFB4 LMO7 CEMIP2 APOL1 MID1 CRABP2 CXCL5 PDZK1IP1 BTG1 GLUD1 HLA-C ITGA3 IRAK2 KRT6A GCLC DENND2B SLFN5 TGFBI LOX MEI1 SLCO1B3 ADAM19 VILL CHPF2 CPD CHKA BCAR3 ATOSA ECM1 ATOH8 TMEM132A DCBLD1 THEMIS2 TNFRSF9 PGBD5 STK39 PISD CCDC194 PTGS1 PACSIN3 GLIS3 NCAPG2 CAVIN1 ZBTB38 CD82 TRIM7 CKMT1B ST3GAL6 KCNN4 PODXL IKBKE LGALS3BP KLK11 SLC45A1 CXCL1 XAF1 ZNF117 AP3S1 ADM CEACAM6 B4GALNT1 THBS1 FGFBP1 BMP3 RASSF5 DENND5A HRCT1 LIFR AIM2 BATF2 TLE5 E2F7 BMPR2 ABHD17C ADGRE1 RNPEP SLC26A2 LAD1 RPE65 CORO1A HSD17B14 PLCD3 RAI14 DAPP1 COXFA4L3 BCL2L1 TGFBR2 USH1G DUSP6 CDC50B ENTPD3 ACP2 KIF26A GASK1B ZNF319 ACTBL2 MISP COL5A1 CYP4F3 SPATS2 ADAM9 DNAJC6 SPRR3 IL1RAPL2 CHST15 EPSTI1 SOX15 CKS2 FANCI AHR PDGFC ARL14EPL RAB42 CDCA7 FOLR1 CROT SERPINB2 FZD10 EDIL3 SLC8A1 GOLIM4 TRIM22 NTRK2 PTK6 DSG3 SFMBT2 ABLIM1 CD24 MIA2 NNMT DHRS2 KRT78 KAT2B SYNPO TNFSF10 CDH6 FGFR2 S100A11 VMP1 LIPG INPP1 TNFSF18 SCD5 BSDC1 TMIE TGFB1I1 CTSS SEMA5A IQGAP2 AOC1 SCUBE1 KRT13 MSLN CDCA2 NEFL STAT1 SESTD1 RHOBTB3 KRT19 STOM LSAMP LYN FDXR TSPAN18 CD22 VNN2 NCAPH IFI27 LAMP3 CLDN10 CLDN11 LAMA3 SDHA WDR72 CEP55 KCNK5 BIRC2 SNCAIP ECHDC2 KLK10 GAS2L3 BCL2A1 NXN NTN4 GABARAPL1 SLC40A1 CCDC88A DTX3L LIMCH1 CCN2 TOP2A A2ML1 KRT5 SPRR1B TMPRSS2 DNAJB2 SERINC5 FABP5 POLD2 BEST1 ARHGDIB B3GNT9 SLC15A3 ACHE SKAP2 KYNU AFAP1L1 MARCKS GOLM1 GNRHR C3 MLPH TRIP10 KCNH3 CEMIP MILR1 STEAP1 KIAA0040 SLC9A7 SUSD2 HGSNAT TCIM DEPDC1B QSOX1 SLC11A2 UPK3B MMP17 MX2 MBOAT2 ROBO1 ERV3-1 PROCR LDOC1 IFIH1 AQP3 ATP2B4 DACH1 PALM2AKAP2 KRT14 JAG1 FAM81A SCARB1 ACSL5 ITGB8 DUOX2 MDGA1 TUBB6 TIPE1 C1S SOCS2 MCC SPRR2D CLCA2 PLLP SLFN11 GNAI1 COL18A1 PDP1 CDC7 HIF1A JCAD ARSI SERPINB1 EPHB2 BDNF MAB21L4 KRT4 GBP4 TSKU NCAPD3 ANO1 HEG1 ZBED2 GPR141 TGFBR3 KANK4 RHOF MAFK PARP9 CYP1B1 ADPRHL1 GXYLT2 S100A9 PRR11 SHB ARTN ADAP1 QPRT PPP2R2B SCEL PCDH7 PARP14 MCAM EFNB1 JUN CSF1 MEIS1 PANX2 CHST4 GLIPR1 CRACDL AZGP1 KIFC3 BARX2 SGPP2 GBP6 S100A10 MFAP5 BTBD16 ASIC1 NRSN2 TGM2 MAN1A1 RAPGEFL1 EPB41L1 UBA7 ADAM15 CTDSPL EPGN CFB P2RY2 GJB3 DEFB4B NID2 KLK13 MAOB FLG FST UGCG STK40 FYB1 NHERF1 AOPEP DIO2 SLC1A3 PCP4L1 ZC3H12A SERPINB9 CCL20 LURAP1L HMGA1 SCNN1G PFKFB2 LGMN RGS2 ABCA6 SULT2B1 TRIM29 ITPR1 TMEM45A PITX1 ANXA10 FABP4 TRAM1 DBNDD1 GBP2 MTAP ACSF2 MR1 PDE9A TYMS HTRA1 SPRR2A PKP2 RNF145 MX1 NCKAP5L KIF20A SUSD6 TPX2 SPAG5 USB1 IL13RA1 FSTL1 SOCS3 NCAPD2 HLA-B KNTC1 RCAN1 LIF FGF2 NT5E NTNG2 MYO5A CRNN IFI6 IL18 NID1 MCM7 IDO1 EFEMP1 BUB1B SLC7A8 RBMS3 TRIP13 CYB561A3 PYGL ELL2 RPS6KA2 ZNF641 EDEM1 CXCL10 CSGALNACT1 NTSR1 PDGFB CDC20 LYPD3 ZC3H12C LBR RHOD AVPI1 IGFBP3 TSHZ2 ZNF367 FUCA1 SMAD9 PTX3 BCAS1 GJB6 KRT9 SEMA3E PLXDC2 HFE SYNM PIK3AP1 RASGRP1 SLC2A3 CCN1 SIRPB1 TRPV4 ECE1 TRAP1 IL1RN ANLN NIPAL1 STMN3 SEC14L1 PTPRJ SAMD11 SLC28A3 PLOD2 KLF2
